Gene lists read by software from the paper's tables and supplementary files (Rummagene). Names were converted to human gene symbols, whatever the organism studied; row order is not kept.

Genes (185): ABCB1, ABCG2, ABL1, ADSL, ALK, ANKRD26, ARID1B, ASNS, ASXL1, ASXL2, ATM, ATRX, B2M, BCL11B, BCL2, BCL6, BCOR, BCORL1, BIRC3, BLM, BMP7, BRAF, BTK, CACNA1G, CALR, CBL, CCND3, CD79A, CDA, CDKN1B, CDKN2A, CEBPA, CECR2, CEP72, CHD2, CPA2, CREBBP, CRLF2, CSF3R, CSMD1, CTCF, CTLA4, CTNNB1, CUX1, CYP3A5, DARS1, DDX41, DGKH, DHX15, DHX30, DIS3, DKC1, DNAH2, DNM2, DNMT3A, DOK5, DROSHA, EGR2, ELANE, EP300, EPOR, ERCC1, ETNK1, ETV6, EZH2, FAT1, FBXW7, FCGR3A, FLT3, FOXO1, GART, GATA1, GATA2, GATA3, GFI1, GNAS, GRIA1, GSTM1, GSTP1, ID3, IDH1, IDH2, IKZF1, IL2RB, IL7R, IMPDH2, ITPA, JAK1, JAK2, JAK3, KDM5C, KDM6A, KDM6B, KIT, KMT2A, KMT2C, KMT2D, KRAS, LRTM3, MACF1, MAP2K1, MAPK1, MED12, MPL, MSH6, MTHFR, MTRR, MYC, MYD88, NF1, NFATC2, NOTCH1, NPM1, NR3C1, NRAS, NSD2, NT5C2, NUDT15, NUMB, PAX5, PCLO, PDGFRA, PDGFRB, PHF6, PIGA, PIK3R1, PLCG2, PNPLA3, PPIA, PPM1D, PRKDC, PRPF8, PRPS1, PTEN, PTPN11, RAD21, RB1, ROBO1, ROBO3, RPL10, RRM1, RRM2, RRM2B, RUNX1, SERPINE1, SETBP1, SETD2, SF1, SF3B1, SH2B3, SLC22A1, SLCO1A2, SLCO1B1, SMC1A, SMC3, SOD2, SOS1, SOX11, SPI1, SRCAP, SRGAP1, SRGAP2, SRGAP3, SRP72, SRSF2, STAG1, STAG2, STAT3, STAT5B, TENT5C, TET2, TNF, TNFAIP3, TNFRSF14, TP53, TRAF3, TRIM24, U2AF1, USH2A, USP7, VEGFC, WT1, XRCC5, ZMYM3, ZRSR2
Column: CTM2-12-e892-s001.docx-1-Gene
Caption: The details of clinical data and methods are described in Tables S1 and **S2**  Supporting Information  Click here for additional data file

Genes (71): ABL1, ANKRD26, ARID1B, ASXL1, ATM, BCL11B, BCL6, BCOR, BIRC3, BLM, CACNA1G, CDKN2A, CEBPA, CHD2, CREBBP, CSMD1, CTLA4, CTNNB1, CUX1, DGKH, DKC1, EGR2, EPOR, ETV6, EZH2, FAT1, FLT3, GATA3, IKZF1, IL2RB, JAK3, KDM5C, KDM6A, KDM6B, KMT2A, KMT2C, KMT2D, KRAS, MACF1, MAPK1, MSH6, NF1, NR3C1, NRAS, NSD2, NT5C2, NUMB, PAX5, PCLO, PDGFRA, PDGFRB, PRPS1, PTPN11, ROBO1, ROBO3, RUNX1, SETBP1, SETD2, SF1, SH2B3, SOX11, SRCAP, STAG1, TET2, TNFRSF14, TP53, TRAF3, TRIM24, USH2A, WT1, ZMYM3
Column: CTM2-12-e892-s001.docx-2-Table_S3_Mutation_sites_detected_in_24_pediatric_B-ALL_patients_2
Caption: The details of clinical data and methods are described in Tables S1 and **S2**  Supporting Information  Click here for additional data file

Paper: PMC9126496
